Paper: PMC7132901
Source: Rummagene, which extracts columns of genes from supplementary tables. Genes are given as human symbols even where the study used another organism, and not in the table's order.

Column: 13287_2020_1660_MOESM2_ESM.xlsx-Table_S1-Unnamed_1
Caption: Using the marker genes listed in (Additional file **2**)  Additional file 2: Supplemental tables with six tables. Table S1. Marker genes used for potency score analysis. Table S2. Top100 CD genes ranked by mean expression in WJMSCs and ADMSCs. Table S3. CD genes ranked by percentage of cells expressed the genes (at least one UMI). Table S4. List of HVGs identified in WJMSCs. Table S5. DEGs in each cluster by comparing it to all of the others. Table S6. Results of differential gene expression analysis between two different clusters
Genes (6): MYOG, NES, PLP2, PPARG, RUNX2, SOX5

Column: 13287_2020_1660_MOESM2_ESM.xlsx-Table_S2-Table_S2_Top100_CD_genes_ranked_by_mean_expression_in_WJMSCs_and_ADMSCs
Genes (100): ADAM10, ADAM17, ADGRE5, ALCAM, ANPEP, ATP1B3, BMPR1A, BSG, CD109, CD151, CD164, CD200, CD248, CD276, CD302, CD320, CD44, CD46, CD47, CD55, CD58, CD59, CD63, CD68, CD7, CD81, CD82, CD9, CD99, CDCP1, CDH2, DPP4, ENG, ERBB2, F3, FAS, FGFR1, FUT4, GYPC, HMMR, ICAM1, ICAM3, IFNGR1, IGF1R, IGF2R, IGSF8, IL10RB, IL13RA1, IL13RA2, IL17RA, IL18R1, IL1R1, IL4R, IL6ST, IL7R, INSR, ITGA1, ITGA2, ITGA3, ITGA4, ITGA5, ITGA6, ITGAE, ITGAV, ITGB1, LAMP1, LAMP2, LIFR, LRP1, MCAM, MME, MRC2, NCAM1, NRP1, NT5E, PDCD1LG2, PDGFRA, PDGFRB, PLAUR, PRNP, PROCR, PTGFRN, PTPRJ, PVR, S1PR1, SDC1, SDC2, SEMA7A, SIRPA, SLC44A1, SLC7A5, TFRC, THY1, TNFRSF10A, TNFRSF10B, TNFRSF10D, TNFRSF12A, TNFRSF1A, TNFRSF1B, TNFRSF21

Column: 13287_2020_1660_MOESM2_ESM.xlsx-Table_S2-Unnamed_2
Genes (100): ACKR1, ADAM10, ADAM17, ALCAM, ANPEP, ATP1B3, BCAM, BMPR1A, BSG, BST2, BTN3A1, CD109, CD151, CD164, CD200, CD248, CD27, CD276, CD302, CD320, CD37, CD44, CD46, CD47, CD55, CD59, CD63, CD68, CD7, CD72, CD81, CD82, CD99, CDH2, CXCR5, DDR1, DPP4, ENG, ERBB2, F11R, F3, FAS, FGFR1, FGFR4, FZD4, GP1BB, GYPC, ICAM1, IFITM1, IFNGR1, IGF1R, IGF2R, IGSF8, IL10RB, IL17RA, IL18R1, IL1R1, IL1R2, IL4R, IL6ST, ITGA1, ITGA2, ITGA3, ITGA4, ITGA5, ITGAV, ITGB1, KDR, LAMP1, LIFR, LRP1, MELTF, MME, MRC2, MUC1, NECTIN2, NECTIN3, NRP1, NT5E, PDGFRA, PDGFRB, PLAUR, PRNP, PROCR, PTGFRN, PVR, S1PR1, SDC2, SELPLG, SIRPA, SLC44A1, SLC7A5, TFRC, THY1, TNFRSF10B, TNFRSF10D, TNFRSF12A, TNFRSF1A, TNFRSF1B, TNFRSF21

Column: 13287_2020_1660_MOESM2_ESM.xlsx-Table_S2-Unnamed_4
Genes (100): ADAM10, ADAM17, ADGRE5, ALCAM, ANPEP, ATP1B3, BMPR1A, BSG, BST1, CD109, CD151, CD164, CD248, CD276, CD302, CD320, CD36, CD40, CD44, CD46, CD47, CD55, CD58, CD59, CD63, CD68, CD81, CD82, CD9, CD99, CDH2, DPP4, ENG, ERBB2, F3, FAS, FGFR1, FUT4, FZD4, GYPC, HMMR, ICAM2, ICAM3, IFITM1, IFNGR1, IGF1R, IGF2R, IL10RB, IL13RA1, IL13RA2, IL17RA, IL1R1, IL4R, IL6ST, IL7R, INSR, ITGA1, ITGA2, ITGA3, ITGA4, ITGA5, ITGA6, ITGAE, ITGAV, ITGB1, JAG1, LAMP1, LAMP2, LIFR, LRP1, MME, MRC2, NRP1, NT5E, PDGFRA, PDGFRB, PI16, PLAUR, PRNP, PROCR, PTGFRN, PTPRJ, PVR, S1PR1, SDC1, SDC2, SELPLG, SEMA7A, SIRPA, SLC44A1, SLC7A5, TEK, TFRC, THBD, THY1, TNFRSF10B, TNFRSF10D, TNFRSF12A, TNFRSF14, TNFRSF1A

Column: 13287_2020_1660_MOESM2_ESM.xlsx-Table_S2-Unnamed_6
Genes (100): ADAM10, ADAM17, ADGRE5, ALCAM, ANPEP, ATP1B3, BSG, BST1, BST2, BTN3A1, CD109, CD151, CD164, CD200, CD248, CD276, CD302, CD320, CD36, CD44, CD46, CD47, CD55, CD58, CD59, CD63, CD68, CD81, CD9, CD99, CDH2, CXCR5, DDR1, DPP4, ENG, ERBB2, F3, FAS, FGFR1, FZD4, GP1BB, GYPC, ICAM1, IFITM1, IFNGR1, IGF1R, IGF2R, IGSF8, IL10RB, IL17RA, IL1R1, IL4R, IL6ST, ITGA1, ITGA2, ITGA3, ITGA4, ITGA5, ITGA6, ITGAV, ITGB1, ITGB3, JAG1, LAMP1, LEPR, LRP1, MCAM, MELTF, MME, MRC2, MUC1, NECTIN2, NECTIN3, NRP1, NT5E, PDCD1LG2, PDGFRA, PDGFRB, PI16, PLAUR, PRNP, PROCR, PTGFRN, PTPRJ, PVR, SDC1, SDC2, SEMA7A, SIRPA, SLC44A1, SLC7A5, TEK, TFRC, THY1, TLR4, TNFRSF10B, TNFRSF10D, TNFRSF12A, TNFRSF1A, TNFRSF21

Column: 13287_2020_1660_MOESM2_ESM.xlsx-Table_S3-Table_S3_CD_genes_ranked_by_percentage_of_cells_expressed_the_genes_at_least_one_UMI; 13287_2020_1660_MOESM2_ESM.xlsx-Table_S3-Unnamed_2
Genes (379): ABCB1, ABCG2, ACE, ACKR1, ADAM10, ADAM17, ADAM8, ADGRE2, ADGRE5, ALCAM, ALK, ANPEP, ART1, ART4, ATP1B3, B3GAT1, BCAM, BMPR1A, BMPR1B, BSG, BST1, BST2, BTLA, BTN3A1, C5AR1, CCR1, CCR2, CCR3, CCR4, CCR5, CCR6, CCR7, CCR8, CCR9, CD101, CD109, CD14, CD151, CD160, CD163, CD164, CD177, CD180, CD19, CD1A, CD1B, CD1C, CD1D, CD1E, CD2, CD200, CD207, CD209, CD22, CD226, CD24, CD244, CD247, CD248, CD27, CD274, CD276, CD28, CD300A, CD300C, CD300E, CD302, CD320, CD33, CD34, CD36, CD37, CD38, CD3D, CD3E, CD3G, CD4, CD40, CD40LG, CD44, CD46, CD47, CD48, CD5, CD52, CD53, CD55, CD58, CD59, CD6, CD63, CD68, CD69, CD7, CD70, CD72, CD74, CD79A, CD79B, CD80, CD81, CD82, CD83, CD84, CD86, CD8A, CD8B, CD9, CD93, CD96, CD99, CDCP1, CDH1, CDH2, CDH5, CEACAM1, CEACAM3, CEACAM5, CEACAM6, CEACAM8, CLEC10A, CLEC12A, CLEC4A, CLEC4C, CLEC4D, CLEC4M, CLEC7A, CLEC9A, CR1, CR2, CRTAM, CSF1R, CSF2RA, CSF2RB, CSF3R, CTLA4, CXCR1, CXCR2, CXCR3, CXCR4, CXCR5, CXCR6, DDR1, DPP4, ENG, ENPEP, ENPP3, ENTPD1, EPCAM, ERBB2, EVI2B, F11R, F3, FAS, FASLG, FCAMR, FCAR, FCER2, FCGR1A, FCGR2A, FCGR2B, FCGR3A, FCGR3B, FCRL1, FCRL2, FCRL3, FCRL4, FCRL5, FGFR1, FGFR2, FGFR3, FGFR4, FLT3, FUT3, FUT4, FZD10, FZD4, FZD9, GGT1, GP1BA, GP1BB, GP5, GP9, GYPA, GYPB, GYPC, HAVCR1, HMMR, ICAM1, ICAM2, ICAM3, ICAM4, ICOS, ICOSLG, IFITM1, IFNGR1, IGF1R, IGF2R, IGLL1, IGSF8, IL10RA, IL10RB, IL12RB1, IL13RA1, IL13RA2, IL15RA, IL17RA, IL18R1, IL18RAP, IL1R1, IL1R2, IL21R, IL2RA, IL2RB, IL2RG, IL3RA, IL4R, IL5RA, IL6R, IL6ST, IL7R, IL9R, INSR, ITGA1, ITGA2, ITGA2B, ITGA3, ITGA4, ITGA5, ITGA6, ITGAD, ITGAE, ITGAL, ITGAM, ITGAV, ITGAX, ITGB1, ITGB2, ITGB3, ITGB4, JAG1, JAM2, KDR, KEL, KIR2DL1, KIR2DL3, KIR2DL4, KIR3DL1, KIR3DL2, KIR3DL3, KIT, KLRB1, KLRC1, KLRC2, KLRD1, KLRK1, L1CAM, LAG3, LAIR1, LAIR2, LAMP1, LAMP2, LAMP3, LEPR, LIFR, LILRA1, LILRA2, LILRA4, LILRA5, LILRA6, LILRB1, LILRB2, LILRB3, LILRB4, LILRB5, LRP1, LY75, LY9, MCAM, MME, MPL, MRC1, MRC2, MS4A1, MSR1, MST1R, MUC1, NCAM1, NCR1, NCR2, NCR3, NGFR, NRP1, NT5E, PDCD1, PDCD1LG2, PDGFRA, PDGFRB, PECAM1, PI16, PLAUR, PLXNC1, PRNP, PROCR, PROM1, PSG1, PTGDR2, PTGFRN, PTPRC, PTPRJ, PVR, RHAG, RHCE, RHD, S1PR1, SDC1, SDC2, SELE, SELL, SELP, SELPLG, SEMA4D, SEMA7A, SIGLEC1, SIGLEC5, SIGLEC6, SIGLEC7, SIGLEC9, SIRPA, SIRPB1, SIRPG, SLAMF1, SLAMF6, SLAMF7, SLAMF8, SLC44A1, SLC4A1, SLC7A5, SPN, TEK, TFRC, THBD, THY1, TLR1, TLR10, TLR2, TLR3, TLR4, TLR6, TLR8, TLR9, TNFRSF10A, TNFRSF10B, TNFRSF10C, TNFRSF10D, TNFRSF11A, TNFRSF12A, TNFRSF13B, TNFRSF13C, TNFRSF14, TNFRSF17, TNFRSF18, TNFRSF1A, TNFRSF1B, TNFRSF21, TNFRSF4, TNFRSF8, TNFRSF9, TNFSF10, TNFSF11, TNFSF13, TNFSF13B, TNFSF14, TNFSF4, TNFSF8, TREM1, TSPAN7, VCAM1, VPREB1

Column: 13287_2020_1660_MOESM2_ESM.xlsx-Table_S4-Table_S4_List_of_HVGs_identified_in_WJMSCs
Genes (721): ABCA1, ABCC3, ABL2, ACTA2, ACTB, ACTG1, ACTG2, ADAM12, ADAM19, ADAMTS1, ADAMTS2, ADAMTS6, ADAMTS9, ADGRL4, ADM, AEBP1, AK4, AKAP12, AKR1C1, ALCAM, ALDH1A1, ALDH1A3, ALOX5AP, AMIGO2, ANGPT1, ANGPTL4, ANKRD1, ANP32E, ANPEP, ANXA1, ANXA10, ANXA8L1, APCDD1, APCDD1L, AR, AREG, ARHGAP11A, ARHGAP18, ARHGAP20, ARHGAP22, ARHGAP29, ARHGEF28, ARID5B, ARL4C, ARL6IP1, ASPM, ASS1, ATAD2, ATF4, ATP1B1, ATP2B1, AURKA, AXL, B2M, B4GALT1, B4GALT5, BCL3, BCL7A, BDKRB1, BDKRB2, BDNF, BEX1, BEX4, BGN, BHLHE40, BHLHE41, BNC2, BNIP3, BTG1, C12orf75, C1orf56, CA12, CACNG8, CADM1, CALM2, CALR, CAMK2N1, CAV1, CAV2, CCBE1, CCDC152, CCDC71L, CCDC80, CCDC85B, CCL2, CCL7, CCN1, CCN2, CCN4, CCNB1, CCND1, CCND2, CCNE2, CCNL1, CD200, CD44, CD55, CD63, CDC20, CDC42EP3, CDCA7, CDCP1, CDH11, CDH13, CDH2, CDK1, CDK5RAP2, CDK6, CDKN1A, CDKN2A, CEBPB, CEBPD, CEMIP, CENPA, CENPE, CENPF, CHCHD10, CHI3L1, CHN1, CHST2, CITED2, CKAP2L, CKS2, CLDN11, CLU, COL11A1, COL12A1, COL1A1, COL1A2, COL3A1, COL4A1, COL4A2, COL5A1, COL5A2, COL6A1, COL6A2, COL6A3, COL8A1, COX7A1, COXFA4, COXFA4L2, CPA4, CREB5, CRIM1, CRIP2, CRISPLD2, CSF3, CSGALNACT1, CSRP1, CTHRC1, CTNNAL1, CTNNB1, CTSC, CUL4B, CXCL1, CXCL12, CXCL2, CXCL3, CXCL5, CXCL6, CXCL8, CXXC5, CYB5D2, CYBA, CYGB, CYP1B1, DAAM1, DAB2, DCBLD2, DCN, DDIT4, DDR2, DDX21, DHRS3, DIXDC1, DKK1, DLC1, DNAJA1, DNAJB4, DNAJC18, DPYSL3, DSEL, DST, DUSP1, DUSP23, DUSP6, EDIL3, EDN1, EEF1A1, EFNB2, EGR1, ELL2, EMB, EMP1, EMP2, ENC1, EPAS1, EPHB6, ERRFI1, F2R, F2RL1, F3, FABP5, FADS1, FAM107B, FAM167A, FAM20C, FAM43A, FBLN5, FBN1, FBN2, FERMT1, FGF1, FGF2, FGF7, FHL1, FHL2, FIBIN, FILIP1L, FJX1, FLNA, FLRT3, FLT1, FN1, FOS, FOSB, FOXC2, FOXF1, FOXO1, FRMD4A, FRMD6, FST, FSTL1, FTH1, FTL, G0S2, GABBR2, GADD45A, GADD45B, GAL, GAPDH, GAS6, GASK1B, GATA6, GDF15, GDF6, GDNF, GJA1, GLRX, GNG11, GOLIM4, GPAM, GPATCH4, GPR68, GPRC5A, GREM1, GSTO1, GSTP1, GTSE1, H1-0, H1-1, H1-10, H1-2, H1-3, H1-4, H1-5, H2AC20, H2BC8, H4C3, HAND2, HAPLN1, HAS1, HAS2, HCFC1R1, HCLS1, HEG1, HERPUD1, HES1, HES4, HES7, HGF, HHIP, HIF3A, HILPDA, HIPK2, HJURP, HK2, HLA-B, HLA-C, HMGA1, HMGA2, HMGB2, HMGB3, HMGCS1, HMOX1, HNRNPA1, HNRNPAB, HNRNPD, HNRNPH1, HNRNPU, HSBP1L1, HSD11B1, HSP90AA1, HSP90B1, HSPA1A, HSPA5, HSPA8, HSPB6, HSPD1, HTRA1, HTRA3, ID1, ID2, ID3, IER2, IER3, IFITM2, IGF1R, IGF2, IGFBP3, IGFBP4, IGFBP5, IGFBP6, IGFBP7, IL11, IL13RA2, IL1R1, IL33, IL7R, INHBA, INSIG1, IRF2BPL, IRS1, IRS2, IRX3, ISG15, ITGA1, ITGA10, ITGA2, ITGA5, ITGB1, ITGBL1, JADE1, JUN, JUNB, KCNE4, KCNK6, KCNMA1, KCTD12, KCTD16, KIF26B, KLF10, KLF2, KLF4, KLF6, KLF9, KPNA2, KRABD1, KRT18, KRT19, KRT8, LAMA4, LAYN, LDLR, LGALS1, LIF, LIMA1, LIMCH1, LMCD1, LMO3, LMO4, LMO7, LOX, LOXL1, LPXN, LRRC17, LRRC75A, LSP1, LTV1, LUM, LYAR, MAP1A, MARCKSL1, MBP, MCAM, MDFI, MDK, MDM2, MEDAG, MEIS2, MEST, MEX3A, MFGE8, MGARP, MGAT5, MGLL, MGST1, MIS18BP1, MKI67, MLLT11, MMD, MME, MMP2, MOK, MSC, MSH6, MSMO1, MT1A, MT1E, MT1X, MT2A, MXRA8, MYADM, MYC, MYL12A, MYL6, MYL9, MYLK, MYO10, MYOCD, NABP1, NASP, NAV2, NCAM1, NCOA7, NDRG1, NDUFA12, NEDD9, NEFM, NEGR1, NES, NETO2, NEXN, NFIB, NFKBIA, NFKBIZ, NIBAN1, NID2, NNMT, NPM1, NPTX1, NPW, NQO1, NR2F1, NR2F2, NREP, NRIP1, NRK, NRP2, NRXN3, NT5E, NTM, NUAK1, NUCLEOLIN, NUPR1, OCIAD2, ODC1, OGFRL1, OLFML3, OTULINL, P4HA1, PALLD, PAPPA, PAPSS2, PBX1, PCDH10, PCDH7, PCDH9, PDGFA, PDGFRA, PDK4, PDPN, PEG10, PF4, PGF, PGM2L1, PHACTR2, PHKG1, PHLDA1, PHLDA2, PIF1, PIMREG, PITX1, PITX2, PLAGL1, PLAT, PLAU, PLCG2, PLD5, PLIN2, PLK2, PLOD2, PLPP2, PLPP3, PMAIP1, PNN, PNRC1, POLR1G, POSTN, POU2F2, PPIB, PPP1R3C, PRC1, PRDM1, PRDX1, PRICKLE1, PRNP, PRPS2, PRRX1, PRSS23, PRSS3, PSAT1, PSD3, PTGER2, PTGES, PTGR1, PTGS2, PTMA, PTPRE, PTTG1, PTX3, PUS7L, PXDN, PYCARD, QPRT, RAB13, RAB3B, RAC2, RASIP1, RBMX, RGMB, RGS17, RGS2, RGS4, RHOB, RHOBTB3, RND3, RPL10, RPL13A, RPL22L1, RPL3, RPP25, RPS18, RPS27L, RRM2, RRP12, RUNX1T1, S100A10, S100A11, S100A13, S100A16, S100A4, S100A6, SAA1, SACK1D, SACS, SAPCD2, SAT1, SCD, SCG5, SCN9A, SDC4, SDF2L1, SEC61G, SELENOM, SEMA3C, SEMA5A, SERINC2, SERPINB2, SERPINE1, SERPINE2, SERPINF1, SET, SFPQ, SFRP1, SGK1, SH2D4A, SH3KBP1, SKAP2, SKIL, SLBP, SLC12A8, SLC20A1, SLC2A1, SLC38A2, SLC38A5, SLC7A11, SLC7A2, SLC7A5, SLC8A1, SLFN11, SLFN5, SLIT2, SMAD3, SMC1A, SNAPC1, SNCA, SOCS1, SOCS3, SORBS2, SOX11, SOX4, SOX9, SPARC, SPDL1, SPHK1, SPOCD1, SPOCK1, SPON2, SPRY1, SQLE, SQOR, SQSTM1, SRGAP1, SRGN, SRPX, SRSF2, SRSF3, SRSF7, ST3GAL5, ST6GAL2, STARD4, STC1, STC2, STXBP6, SULF1, SULF2, SULT1E1, SVIL, SVIP, SYT1, TAGLN, TBX2, TBX3, TCAF1, TCEAL3, TCEAL4, TCEAL7, TCF21, TCF4, TCF7L1, TENT5A, TES, TEX29, TFPI, TFPI2, TGFB2, TGFBI, TGM2, THBS1, THBS2, THY1, TIMP1, TIMP3, TIPARP, TLE4, TM4SF1, TMEM154, TMEM158, TMEM200A, TMEM88, TMSB10, TMSB15A, TMSB4X, TMT1A, TNC, TNFAIP2, TNFAIP3, TNFAIP6, TNFRSF10D, TNFRSF11B, TNIK, TNS1, TOP2A, TOX2, TPD52L1, TPM1, TPM2, TRAM2, TRPA1, TSC22D1, TSC22D3, TSPAN13, TTLL7, TUBA1A, TUBA1B, TUBA1C, TUBB4B, TXN, TXNIP, TXNRD1, UACA, UBB, UBC, UBE2C, UBE2S, UCHL1, UGCG, UGP2, USP53, VAMP5, VCAN, VEGFA, VEPH1, VGLL3, VIM, VMP1, WLS, WNT5A, WWTR1, XYLT1, YIPF5, ZBTB16, ZBTB38, ZFHX3, ZFP36L1, ZFP36L2, ZMAT3, ZNF503, ZNF703, ZNF804A

Column: 13287_2020_1660_MOESM2_ESM.xlsx-Table_S4-Unnamed_1
Genes (727): ABCA1, ABCC3, ABL2, ACTA2, ACTB, ACTG1, ACTG2, ADAM12, ADAM19, ADAMTS1, ADAMTS2, ADAMTS6, ADAMTS9, ADGRL4, ADM, AEBP1, AK4, AKAP12, AKR1C1, ALCAM, ALDH1A1, ALDH1A3, ALOX5AP, AMIGO2, ANGPT1, ANGPTL4, ANKRD1, ANP32E, ANPEP, ANXA1, ANXA10, ANXA8L1, APCDD1, APCDD1L, AR, AREG, ARHGAP11A, ARHGAP18, ARHGAP20, ARHGAP22, ARHGAP29, ARHGEF28, ARID5B, ARL4C, ARL6IP1, ASPM, ASS1, ATAD2, ATF4, ATP1B1, ATP2B1, AURKA, AXL, B2M, B4GALT1, B4GALT5, BCL3, BCL7A, BDKRB1, BDKRB2, BDNF, BEX1, BEX4, BGN, BHLHE40, BHLHE41, BNC2, BNIP3, BTG1, C12orf75, C1orf56, CA12, CACNG8, CADM1, CALM2, CALR, CAMK2N1, CAV1, CAV2, CCBE1, CCDC152, CCDC71L, CCDC80, CCDC85B, CCL2, CCL7, CCN1, CCN2, CCN4, CCNB1, CCND1, CCND2, CCNE2, CCNL1, CD200, CD44, CD55, CD63, CDC20, CDC42EP3, CDCA7, CDCP1, CDH11, CDH13, CDH2, CDK1, CDK5RAP2, CDK6, CDKN1A, CDKN2A, CEBPB, CEBPD, CEMIP, CENPA, CENPE, CENPF, CHCHD10, CHI3L1, CHN1, CHST2, CITED2, CKAP2L, CKS2, CLDN11, CLU, COL11A1, COL12A1, COL1A1, COL1A2, COL3A1, COL4A1, COL4A2, COL5A1, COL5A2, COL6A1, COL6A2, COL6A3, COL8A1, COX7A1, COXFA4, COXFA4L2, CPA4, CREB5, CRIM1, CRIP2, CRISPLD2, CSF3, CSGALNACT1, CSRP1, CTHRC1, CTNNAL1, CTNNB1, CTSC, CUL4B, CXCL1, CXCL12, CXCL2, CXCL3, CXCL5, CXCL6, CXCL8, CXXC5, CYB5D2, CYBA, CYGB, CYP1B1, DAAM1, DAB2, DCBLD2, DCN, DDIT4, DDR2, DDX21, DHRS3, DIXDC1, DKK1, DLC1, DNAJA1, DNAJB4, DNAJC18, DPYSL3, DSEL, DST, DUSP1, DUSP23, DUSP6, EDIL3, EDN1, EEF1A1, EFNB2, EGR1, ELL2, EMB, EMP1, EMP2, ENC1, EPAS1, EPHB6, ERRFI1, F2R, F2RL1, F3, FABP5, FADS1, FAM107B, FAM167A, FAM20C, FAM43A, FBLN5, FBN1, FBN2, FERMT1, FGF1, FGF2, FGF7, FHL1, FHL2, FIBIN, FILIP1L, FJX1, FLNA, FLRT3, FLT1, FN1, FOS, FOSB, FOXC2, FOXF1, FOXO1, FRMD4A, FRMD6, FST, FSTL1, FTH1, FTL, G0S2, GABBR2, GADD45A, GADD45B, GAL, GAPDH, GAS6, GASK1B, GATA6, GDF15, GDF6, GDNF, GJA1, GLRX, GNG11, GOLIM4, GPAM, GPATCH4, GPR68, GPRC5A, GREM1, GSTO1, GSTP1, GTSE1, H1-0, H1-1, H1-10, H1-2, H1-3, H1-4, H1-5, H2AC20, H4C3, HAND2, HAPLN1, HAS1, HAS2, HCFC1R1, HCLS1, HEG1, HERPUD1, HES1, HES4, HES7, HGF, HHIP, HIF3A, HILPDA, HIPK2, HJURP, HK2, HLA-B, HLA-C, HMGA1, HMGA2, HMGB2, HMGB3, HMGCS1, HMOX1, HNRNPA1, HNRNPAB, HNRNPD, HNRNPH1, HNRNPU, HSBP1L1, HSD11B1, HSP90AA1, HSP90B1, HSPA1A, HSPA5, HSPA8, HSPB6, HSPD1, HTRA1, HTRA3, ID1, ID2, ID3, IER2, IER3, IFITM2, IGF1R, IGF2, IGFBP3, IGFBP4, IGFBP5, IGFBP6, IGFBP7, IL11, IL13RA2, IL1R1, IL33, IL7R, INHBA, INSIG1, IRF2BPL, IRS1, IRS2, IRX3, ISG15, ITGA1, ITGA10, ITGA2, ITGA5, ITGB1, ITGBL1, JADE1, JUN, JUNB, KCNE4, KCNK6, KCNMA1, KCTD12, KCTD16, KIF26B, KLF10, KLF2, KLF4, KLF6, KLF9, KLHL23, KPNA2, KRABD1, KRT18, KRT19, KRT8, LAMA4, LAYN, LDLR, LGALS1, LIF, LIMA1, LIMCH1, LMCD1, LMO3, LMO4, LMO7, LOX, LOXL1, LPXN, LRRC17, LRRC75A, LSP1, LTV1, LUM, LYAR, MAP1A, MARCKSL1, MBP, MDFI, MDK, MDM2, MEDAG, MEIS2, MEST, MEX3A, MFGE8, MGARP, MGAT5, MGLL, MGST1, MIS18BP1, MKI67, MLLT11, MMD, MME, MMP2, MOK, MSC, MSH6, MSMO1, MT-ATP6, MT-CYB, MT-ND1, MT-ND2, MT-ND3, MT-ND6, MT1A, MT1E, MT1X, MT2A, MXRA8, MYADM, MYC, MYL12A, MYL6, MYL9, MYLK, MYO10, MYOCD, NABP1, NASP, NAV2, NCAM1, NCOA7, NDRG1, NDUFA12, NEDD9, NEFM, NEGR1, NES, NETO2, NEXN, NFIB, NFKBIA, NFKBIZ, NIBAN1, NID2, NNMT, NPM1, NPTX1, NPW, NQO1, NR2F1, NR2F2, NREP, NRIP1, NRK, NRP2, NRXN3, NT5E, NTM, NUAK1, NUCLEOLIN, NUPR1, OCIAD2, ODC1, OGFRL1, OLFML3, OTULINL, P4HA1, PALLD, PAPPA, PAPSS2, PBX1, PCDH10, PCDH7, PCDH9, PDGFA, PDGFRA, PDK4, PDPN, PEG10, PF4, PGF, PGM2L1, PHACTR2, PHKG1, PHLDA1, PHLDA2, PIF1, PIMREG, PITX1, PITX2, PLAGL1, PLAT, PLAU, PLCG2, PLD5, PLIN2, PLK2, PLOD2, PLPP2, PLPP3, PMAIP1, PNN, PNRC1, POLR1G, POSTN, POU2F2, PPIB, PPP1R3C, PRC1, PRDM1, PRDX1, PRICKLE1, PRNP, PRPS2, PRRX1, PRSS23, PRSS3, PSAT1, PSD3, PTGER2, PTGES, PTGR1, PTGS2, PTMA, PTPRE, PTTG1, PTX3, PUS7L, PXDN, PYCARD, QPRT, RAB13, RAB3B, RAC2, RASIP1, RBMX, RGMB, RGS17, RGS2, RGS4, RHOB, RHOBTB3, RND3, RPL10, RPL13A, RPL22L1, RPL3, RPP25, RPS18, RPS27L, RRM2, RRP12, RUNX1T1, S100A10, S100A11, S100A13, S100A16, S100A4, S100A6, SAA1, SACK1D, SACS, SAPCD2, SAT1, SCD, SCG5, SCN9A, SDC4, SDF2L1, SEC61G, SELENOM, SEMA3C, SEMA5A, SERINC2, SERPINB2, SERPINE1, SERPINE2, SERPINF1, SET, SFPQ, SFRP1, SGK1, SH2D4A, SH3KBP1, SKAP2, SKIL, SLBP, SLC12A8, SLC20A1, SLC2A1, SLC38A2, SLC38A5, SLC7A11, SLC7A2, SLC7A5, SLC8A1, SLFN11, SLFN5, SLIT2, SMAD3, SMC1A, SNAPC1, SNCA, SOCS1, SOCS3, SOD2, SORBS2, SOX11, SOX4, SOX9, SPARC, SPDL1, SPHK1, SPOCD1, SPOCK1, SPON2, SPRY1, SQLE, SQOR, SQSTM1, SRGAP1, SRGN, SRPX, SRSF2, SRSF3, SRSF7, ST3GAL5, ST6GAL2, STARD4, STC1, STC2, STXBP6, SULF1, SULF2, SULT1E1, SVIL, SVIP, SYT1, TAGLN, TBX2, TBX3, TCAF1, TCEAL3, TCEAL4, TCEAL7, TCF21, TCF4, TCF7L1, TENT5A, TES, TEX29, TFPI, TFPI2, TGFB2, TGFBI, TGM2, THBS1, THBS2, THY1, TIMP1, TIMP3, TIPARP, TLE4, TM4SF1, TMEM154, TMEM158, TMEM200A, TMEM88, TMSB10, TMSB15A, TMSB4X, TMT1A, TNC, TNFAIP2, TNFAIP3, TNFAIP6, TNFRSF10D, TNFRSF11B, TNIK, TNS1, TOP2A, TOX2, TPD52L1, TPM1, TPM2, TRAM2, TRPA1, TSC22D1, TSC22D3, TSPAN13, TTLL7, TUBA1A, TUBA1B, TUBA1C, TUBB4B, TXN, TXNIP, TXNRD1, UACA, UBB, UBC, UBE2C, UBE2S, UCHL1, UGCG, UGP2, USP53, VAMP5, VCAN, VEGFA, VEPH1, VGLL3, VIM, VMP1, WLS, WNT5A, WWTR1, XYLT1, YIPF5, ZBTB16, ZBTB38, ZFHX3, ZFP36L1, ZFP36L2, ZMAT3, ZNF503, ZNF703, ZNF804A

Column: 13287_2020_1660_MOESM2_ESM.xlsx-Table_S5-Table_S5_DEGs_in_each_cluster_by_comparing_it_to_all_of_the_others
Genes (577): AAK1, ABCA5, ACTA2, ACTB, ACTG2, ACTN1, ADAM17, ADAM19, AKAP17A, AKR1B1, ALDH1A1, ANKRD1, ANKRD12, ANKRD36B, ANP32B, ANP32E, ANXA1, ANXA2, ANXA5, ARFGAP3, ARHGAP29, ARLN, ARMCX1, ARMCX3, ATF3, ATF4, ATF6B, ATP2B1, ATP5MC3, ATP6AP2, ATP6V0B, AUP1, BBX, BEST1, BIRC5, BLVRB, BRD2, BSDC1, BTG1, BTG3, C1QBP, CALCOCO1, CALD1, CALM2, CALR, CAMTA2, CANX, CAV1, CAVIN3, CBLB, CBX1, CBX3, CCDC174, CCDC80, CCDC85B, CCL2, CCN1, CCN2, CCNA2, CCNB1, CCNB1IP1, CCND1, CCPG1, CCT5, CCT6A, CD164, CD55, CDC20, CDH2, CDK4, CDKN3, CEBPB, CENPF, CENPV, CENPW, CEP350, CEP55, CEP57, CHD9, CIRBP, CIRSR, CISD2, CKS1B, CKS2, CLIP1, CLK1, CMKLR2, CMSS1, COL11A1, COL12A1, COL1A1, COL1A2, COL3A1, COL4A1, COL4A2, COL5A1, COL5A2, COL6A1, COL8A1, COPE, COXFA4, CREBRF, CRELD1, CRELD2, CRIM1, CRISPLD2, CSRP1, CTBP2, CTH, CTNNAL1, CTSC, CTSD, CXCL1, CXCL2, CXCL3, CXCL6, CXCL8, CYB561, CYP1B1, CYP20A1, DAB2, DCN, DDIT3, DDOST, DDX21, DEK, DEPDC1, DERL2, DKC1, DKK1, DLGAP5, DNAJB1, DNAJB11, DNAJB9, DNAJC1, DNAJC10, DNAJC3, DNMT1, DPH5, DTYMK, DUT, DYM, ECHDC2, EEF1A1, EEF2, EIF1, EIF1AX, EIF1B, EIF2A, EIF3D, EIF3E, EIF3F, EIF3H, EIF3L, EIF3M, EIF4A2, EIF4B, EIF5, ELF1, EPRS1, ERLEC1, ERO1B, ERP29, ERP44, F3, FABP5, FAM162A, FBLN5, FBN1, FBXO25, FBXO32, FGF2, FICD, FKBP11, FKBP2, FKBP4, FLNA, FN1, FSTL1, FTH1, FTL, FUS, FXR1, G0S2, GABARAPL1, GAS1, GATAD1, GBE1, GCLC, GCLM, GDF15, GFPT1, GHITM, GLRX, GLRX5, GLS, GMPPA, GOLGA2, GOLGA4, GOLGB1, GOLT1B, GPATCH4, GPATCH8, GSTO1, H2AX, H2AZ1, H2AZ2, H3-3B, HADHB, HBP1, HEG1, HERPUD1, HLA-A, HLA-B, HLA-C, HLA-E, HM13, HMBOX1, HMGA1, HMGB1, HMGB2, HMGB3, HMGN2, HMMR, HNRNPA1, HNRNPA2B1, HNRNPA3, HNRNPAB, HNRNPC, HNRNPD, HNRNPDL, HNRNPH3, HNRNPM, HNRNPR, HNRNPU, HSP90AA1, HSP90B1, HSPA1A, HSPA1B, HSPA5, HSPA8, HSPD1, HSPE1, HSPH1, HYOU1, IBTK, IFI16, IGBP1, IGFBP3, IGFBP7, IL1R1, IL33R, ILF3, INHBA, ITGA1, ITGA5, ITGB1, JAGN1, JARID2, JMY, JPT1, KCNE4, KCNMA1, KIAA0232, KIZ, KLF3, KLF4, KLF9, KLHL24, KPNA2, KPNB1, KRT8, LAMA4, LAPTM4A, LARP1B, LDAF1, LETMD1, LMAN1, LMAN2, LMNB2, LOX, LOXL2, LRRC37B, LRRC75A, LSM2, LSM4, LSM5, LSP1, LTAP1, LUM, LURAP1L, LYAR, LYPLAL1, LYSMD3, MACO1, MAFG, MAGT1, MANF, MAP1LC3B, MARCKSL1, MBNL2, MCM7, MED10, MEF2A, MEST, MFGE8, MIA3, MIS12, MKI67, MME, MMP2, MRPL12, MRPS26, MRTO4, MT1X, MT2A, MTDH, MYADM, MYDGF, MYG1, MYL12A, MYL12B, MYL6, MYL9, MZT1, N4BP2, N4BP2L2, NAMPT, NETO2, NEU1, NHSL2, NIBAN1, NOP53, NOP56, NSD3, NUAK1, NUCB1, NUCB2, NUCKS1, NUCLEOLIN, NUDC, NUPR1, NUSAP1, ODC1, OGFRL1, OPTN, ORAI3, OS9, OSBP, OSER1, OSTC, OSTM1, P4HA1, P4HB, PA2G4, PAPPA, PAPSS2, PARP1, PBK, PCLAF, PCMTD1, PDAP1, PDCD2, PDGFRA, PDIA3, PDIA4, PDIA6, PDK4, PDLIM5, PEG10, PHF1, PHF19, PHLDA1, PJA2, PLEKHF1, PLIN2, PLK1, PLOD2, PLPP5, PLSCR1, PNN, PNPLA8, PNRC1, POLR2J3, POMP, PPIB, PPM1G, PPME1, PPP1CC, PPP1R15A, PRC1, PRELID1, PRKG1, PRR11, PRRX1, PSAP, PSIP1, PSMB3, PTGES3, PTGR1, PTGS2, PTMA, PTTG1, PXDN, QPRT, RAB13, RAB31, RABAC1, RABGGTB, RACK1, RAD9A, RAN, RANBP1, RB1CC1, RBM17, RBMX, RCN1, REEP5, RHOQ, RIOK3, RNF13, RNH1, RPL10, RPL3, RPL39L, RPL4, RPL7L1, RPS4X, RRAGC, RRM2, RSL24D1, RTN3, RUVBL1, S100A10, S100A11, SAA1, SAA2, SARAF, SAT1, SDF2L1, SEC11A, SEC11C, SEC31A, SEC61A1, SEC61G, SEC62, SEC63, SEL1L, SELENOK, SELENOM, SELENOS, SERBP1, SERINC1, SERP1, SERPINE1, SERPINE2, SET, SETX, SFPQ, SGK1, SHMT2, SIRAL2, SIVA1, SLC17A5, SLC25A6, SLC33A1, SLC36A4, SLC38A1, SLC39A14, SLC39A7, SLC3A2, SLC7A11, SLC7A5, SLC9D1, SLIRP, SMC4, SMIM14, SMS, SMYD3, SND1, SNRPB, SNRPD1, SOD2, SORBS2, SPAG9, SPARC, SPSB3, SQSTM1, SRPRA, SRSF2, SRSF3, SRSF7, SSB, SSR2, SSR4, SSRP1, STAT1, STC2, STMN1, STOML2, STT3A, STX3, SULF2, SYF2, SYNCRIP, TAF1D, TAGLN, TCERG1, TCP1, TFDP1, TFG, TFPI2, TGFBI, TGIF1, TGM2, THBS1, THY1, TIMM13, TIMP1, TIMP3, TKT, TLK1, TMED2, TMED9, TMEM243, TMEM39A, TMEM41B, TMEM59, TMPO, TMT1A, TOMM40, TOP1, TPM1, TPM2, TPP1, TPT1, TPX2, TRAM1, TRIB3, TRIM56, TSC22D3, TSPYL2, TTC14, TTLL7, TUBA1B, TUBA1C, TUBB, TUBB4B, TVP23B, TXN, TXNDC17, TXNRD1, TYMS, UBC, UBE2B, UBE2S, UBR2, UBXN1, UBXN4, UGP2, USP16, VAMP2, VCAN, VGLL3, VIM, WBP2, WDR45, WIPI1, WLS, XBP1, XPOT, YIPF4, ZCCHC7, ZFAND2A, ZNF224, ZNF277, ZNF800

Column: 13287_2020_Article_1660.nxml--Name
Caption: normalized to inner reference GAPDH. The primers for real-time qPCR are listed in Table **1**  List of primers for real-time qPCRTGFB1SPARCCOL4A1COL1A1COL5A1CCL2CXCL8MKI67GAPDH
Genes (9): CCL2, COL1A1, COL4A1, COL5A1, CXCL8, GAPDH, MKI67, SPARC, TGFB1
